Paper: PMC11858291
Gene lists read by software from the paper's tables and supplementary files (Rummagene). Names were converted to human gene symbols, whatever the organism studied; row order is not kept.

Column: pharmaceuticals-18-00156.nxml-Table_3-Target
Genes (6): CD19 CD33 CD5 CD52 CD7 TNFRSF17
